Paper: PMC4118842
Gene lists read by software from the paper's tables and supplementary files (Rummagene). Names were converted to human gene symbols, whatever the organism studied; row order is not kept.

Column: pone.0103103.s005.docx-0-Unnamed_0; pone.0103103.s005.docx-1-Unnamed_0; pone.0103103.s005.docx-2-Unnamed_0
Caption: reaches the nadir at CT10 before increasing again shortly after subjective dusk (CT 13) (**Table S1**)  Post Hoc Analysis (LSD) for Mean UBR4 Cell Intensity Across the Circadian Cycle. (DOCX)  Click here for additional data file
Genes (5): DDX43 MAGEC1 MAGEC2 PAGE5 SPA17
